Paper: PMC11821800
Gene lists read by software from the paper's tables and supplementary files (Rummagene). Names were converted to human gene symbols, whatever the organism studied; row order is not kept.

Column: 13239_2024_Article_756.nxml-Table_1-Patient
Genes (8): C2, C3, C4A, C5, C6, C7, PSMD1, RPS5
